Paper: PMC8263012
Gene lists read by software from the paper's tables and supplementary files (Rummagene). Names were converted to human gene symbols, whatever the organism studied; row order is not kept.

Column: 12864_2021_Article_7860.nxml--Gene_ID
Caption: showing significant pleiotropic association with CCT after correction for multiple testing using FDR (Table **3**)  The top ten genes identified in the SMR analysis of CCT in participants of East Asian ancestryILMN_1754858PASKALCAMMAP 7D1ACADMTIPARPATOH8POLA2HIATL1ENSG00000273142.1RP4-756H11.3CRCPRP11-229P13.19AC012454.4SERINC2
Genes (9): SERINC2, CRCP, SLC71A2, TIPARP, PASK, ATOH8, ACADM, POLA2, ALCAM
